Source: Rummagene, which extracts columns of genes from supplementary tables. Genes are given as human symbols even where the study used another organism, and not in the table's order.

Genes (11): PGAM1, SPAG1, DRP2, NME1, PEBP1, ALDOC, HSPA8, PGK1, UCHL1, SOD1, PRDX6
Column: ijms-22-10327.nxml--Abbreviation
Caption: biological changes in response to IR stress (Figure 3F). These proteins are included in **Table 1**  4E-BP2-interacting proteins identified by MALDI-TOF MS with significant changes in response to IR stressHSC70DRP2Enolase 2Enolase 1PGK1G3PALDOCODPBPGAM1TPISUCHL1PRDX6PIMTRho-GDITAGL3ADK1PEBP1NDKASOD1

Paper: PMC8509075
